Source: Rummagene, which extracts columns of genes from supplementary tables. Genes are given as human symbols even where the study used another organism, and not in the table's order.

Genes (9): C12orf57, C2, C3, C4A, C5, C6, C7, C9, SUPT20H
Column: RFDH_A_2096291_SM0665.docx-3-Unnamed_0; RFDH_6_2096291.nxml--Unnamed_0
Caption: Supplemental Material  Click here for additional data file

Paper: PMC9612934
